Paper: PMC4124521
Gene lists read by software from the paper's tables and supplementary files (Rummagene). Names were converted to human gene symbols, whatever the organism studied; row order is not kept.

Column: nihms600569.nxml--Nearest
Caption: for multiple testing (P < 4.4 × 10-5 = 0.05/1,146 SNP-transcript associations, Supplementary Note, **Table 2**)  Association of QT SNPs with gene expression in human left ventricleShown are QT SNPs associated with expression of a transcript within 1Mb at experiment-wide significance (Supplementary Note). For each transcript, the best eSNP for that transcript is shown. The QT SNP association with transcript is shown with and without adjustment for the best eSNP for that transcript. QT SNPs and transcripts are bolded if the QT SNP and best eSNP are highly correlated (r2 > 0.8), show attenuation of association in conditional models and show comparable strength of association with QT interval for both the QT SNP and best eSNPFCGR2BFCGR3ASPATS2LFADS2VPS29KLF12LITAFSETD6PRKCA
Genes (29): ANKRD9 ATP1B1 ATP2A2 AZIN1 CAV1 CNOT1 CREBBP GBF1 GFRA3 GMPR KCNE1 KCNH2 KCNJ2 KCNQ1 KLF12 LAPTM4B LIG3 LITAF MRTFB NCOA2 NOS1AP PRKCA RNF207 SLC4A4 SLC8A1 SMARCAD1 SP3 SPATS2L TCEA3

Column: nihms600569.nxml--eQTL
Genes (8): ANKRD9 ATXN1 FAM13B KLF12 LITAF PRKCA SPATS2L TCEA3

Column: nihms600569.nxml--transcript
Genes (9): FADS2 FCGR2B FCGR3A KLF12 LITAF PRKCA SETD6 SPATS2L VPS29
